Paper: PMC12477806
Gene lists read by software from the paper's tables and supplementary files (Rummagene). Names were converted to human gene symbols, whatever the organism studied; row order is not kept.

Column: 40104_2025_1252_MOESM1_ESM.docx-1-Gene
Genes (13): NOS2, PTPRC, TREM2, IL1B, IL10, CD68, ARG1, KLF4, CCL2, CD86, MRC1, CD9, GAPDH
